Paper: PMC7498599 (part 23 of 24)
Source: Rummagene, which extracts columns of genes from supplementary tables. Genes are given as human symbols even where the study used another organism, and not in the table's order.

Column: 41467_2020_18508_MOESM11_ESM.xlsx-ICM_JUN-Unnamed_2
Caption: they translocate into the nucleus at the early 1-cell stage in mice39 and the 4-to-**8**  Supplementary Data 8
Genes (2018): AAMP, AASDH, ABCB1, ABCB11, ABCB6, ABCB8, ABCC4, ABCC5, ABCF2, ABCF2-H2BK1, ABCG2, ABHD11, ABHD16A, ABHD17B, ABHD18, ABHD4, ABITRAM, ABT1, ACACA, ACAD9, ACBD4, ACD, ACER2, ACKR2, ACOT12, ACOT7, ACOX2, ACP2, ACP3, ACTA2, ACTRT3, ACVRL1, ADA, ADAM30, ADAM8, ADAMTS12, ADAMTS19, ADAMTS2, ADAMTS3, ADAP2, ADAT1, ADCY7, ADGRA2, ADGRD1, ADGRE5, ADO, ADRA1B, ADTRP, AEBP2, AFF4, AFG3L2, AGAP3, AGO2, AGTR1, AHCYL2, AHNAK, AIF1, AIMP1, AKAP12, AKT1S1, AKT2, AKT3, ALDOB, ALKBH5, ALS2, ALX1, AMD1, AMDHD2, AMER2, AMN, ANGPT1, ANKRA2, ANKRD1, ANKRD13B, ANKRD13C, ANKRD33, ANKRD44, ANKS1A, ANO10, ANO4, ANXA3, ANXA4, ANXA6, AOAH, AP1AR, AP1S1, AP1S3, AP5B1, APBB3, APC2, APEX1, API5, APOBEC1, APOL1, APOL2, APOL3, APOL4, APOLD1, APP, APTX, ARAP1, ARAP2, ARFGAP2, ARFGEF3, ARGLU1, ARHGAP11A, ARHGAP11B, ARHGAP22, ARHGAP24, ARHGAP28, ARHGEF3, ARHGEF38, ARHGEF4, ARHGEF40, ARHGEF7, ARHGEF9, ARIH1, ARIH2, ARL14EP, ARL14EPL, ARL4D, ARL5B, ARPC5L, ARRB2, ARRDC4, ARSL, ASAH1, ASNS, ATAD3A, ATF1, ATF3, ATF6, ATF7IP2, ATG16L1, ATG2B, ATG4B, ATG4D, ATG5, ATG7, ATG9B, ATIC, ATP13A1, ATP13A3, ATP1B2, ATP2C2, ATP5F1D, ATP5ME, ATP5MF, ATP5MK, ATP6V0A1, ATP6V0B, ATP6V1C2, ATP6V1E2, ATP9B, ATRIP, ATXN1L, ATXN7, AXDND1, B3GAT3, BACH1, BAIAP2L1, BANF2, BAP1, BARX1, BAZ1A, BBLN, BBS2, BCAR3, BCAS2, BCCIP, BCHE, BCL2L11, BCL3, BCL7A, BDKRB1, BECN1, BEND5, BEND6, BEST1, BEX5, BHLHE40, BHLHE41, BIRC2, BKGD, BLCAP, BLMH, BLOC1S2, BMP2K, BNC2, BOC, BPNT1, BRAF, BRD2, BRMS1, BSCL2, BSDC1, BTBD10, BTBD19, BTBD8, BTG1, BTRC, BUB1B, C10orf90, C11orf71, C11orf86, C11orf87, C17orf67, C19orf53, C1GALT1, C1QL2, C1orf105, C1orf35, C1orf52, C1orf74, C4orf33, C6orf120, C6orf141, C8orf48, C9orf72, C9orf85, CA14, CA2, CACNA2D3, CACNB3, CALHM3, CALM2, CAMSAP1, CAPN11, CAPN2, CARD10, CARD14, CARD18, CASP2, CASTOR2, CAVIN3, CBLB, CCDC13, CCDC146, CCDC15, CCDC150, CCDC157, CCDC167, CCDC198, CCDC27, CCDC28A, CCDC3, CCDC33, CCIN, CCNA2, CCNE2, CCNJL, CCT3, CCT4, CCT6B, CD151, CD46, CD55, CD99L2, CDADC1, CDC23, CDC42EP4, CDH8, CDK11A, CDK11B, CDK13, CDK15, CDK5, CDKN1A, CDNF, CDPF1, CDR2L, CEACAM4, CENPK, CENPN, CENPW, CEP120, CEP15, CEP44, CEP55, CEP78, CES1, CFAP45, CFAP54, CFAP68, CFTR, CHAC1, CHAF1A, CHCHD2, CHMP4B, CHMP7, CHP1, CHP2, CHPF, CHRNA9, CHSY3, CIBAR1, CIDEB, CILP2, CIMIP2B, CIMIP5, CIP2A, CIPC, CISH, CLASP2, CLBA1, CLDN4, CLIC4, CLK4, CLMP, CLN5, CLPB, CLTB, CLTC, CLU, CMC2, CMIP, CMKLR2, CMSS1, CMTR1, CNDP1, CNNM4, CNOT1, CNOT6, CNOT7, CNOT8, CNOT9, CNTROB, COMMD4, COPS8, COQ10B, COQ2, COQ7, COX14, COX17, COX18, COX6B1, COX8A, CPA6, CPEB2, CPNE1, CPPED1, CPQ, CRABP2, CRB3, CREB1, CREB5, CREBBP, CREBZF, CRIPTO, CRISP2, CRKL, CRLF3, CRY2, CRYBA1, CSAD, CSNK1D, CSNK1E, CSNK1G2, CSTF2T, CSTF3, CTBP2, CTBS, CTNNBIP1, CTNND1, CTTNBP2NL, CTXN2, CUL1, CUX2, CXADR, CXCL14, CXCL16, CXCR3, CYB5D2, CYB5R4, CYP17A1, CYP24A1, CYP4B1, CYRIA, CYS1, DAAM1, DBF4B, DCAF1, DCAF11, DCP1A, DCP1B, DCPH1, DCTN3, DDA1, DDC, DDIAS, DDX10, DDX18, DDX19A, DDX19B, DDX28, DDX49, DDX51, DDX59, DEF8, DEFB103A, DEFB103B, DEGS2, DENND2C, DENND3, DENND5A, DENND6A, DEPDC5, DES, DHDDS, DHRS11, DHRS12, DHRS4, DHRS4L2, DHX40, DHX9, DIMT1, DISP1, DKKL1, DLC1, DLEU7, DLG2, DLX6, DMKN, DNAH7, DNAI1, DNAJB1, DNAJB12, DNAJB2, DNAJB5, DNAJB6, DNAJB9, DNAJC1, DNAJC13, DNAJC15, DNAJC6, DNMT1, DNMT3B, DNTTIP1, DOCK3, DOCK7, DPEP3, DPP3, DPP6, DPPA2, DPYSL5, DRC3, DSCAML1, DSG2, DSG3, DTX3L, DUS2, DUSP1, DUSP10, DUSP11, DUSP16, DYNC1LI2, DYNLRB1, DYNLT4, DYRK3, DYTN, E2F3, EBF1, EBF4, EBP, ECH1, ECI2, ECT2, EDEM1, EDN1, EDN3, EEA1, EEF1AKMT3, EEF2, EFCAB14, EFCAB5, EFL1, EFNA1, EHF, EHMT1, EI24, EID2, EIF2B1, EIF3E, EIF3J, EIF4A3, EIF4E, EIF4EBP2, EIF6, EIPR1, ELMO1, ELOVL5, ELOVL7, ELP1, ELP2, EMC10, EMC3, EMC7, EMG1, EMILIN1, EML3, EMSY, ENAH, ENDOG, ENKUR, ENO2, ENO3, ENOSF1, ENPP5, ENSA, ENTPD4, ENTREP2, EPAS1, EPC1, EPN1, EPOP, EPRS1, ERC1, ERC2, ERCC5, ERCC6, EREG, ERF, ERICH1, ERICH5, ESS2, ESYT1, ESYT2, ESYT3, ETS1, EVA1C, EVC, EVI5, EXO1, EXO5, EXOG, EXOSC3, EXOSC7, EXT1, EZR, F2RL1, F8A3, FABP3, FADS6, FAM131A, FAM13B, FAM167A, FAM170A, FAM185A, FAM193A, FAM216B, FAM221A, FAM229A, FAM234A, FAM241B, FAM53C, FANCA, FANCD2, FAS, FASTKD5, FAT1, FAXC, FBL, FBN2, FBXO22, FBXO30, FBXO34, FBXO45, FBXO8, FBXW9, FCHSD1, FDXACB1, FDXR, FERMT3, FERRY3, FGF22, FGF4, FHIP1A, FHIP1B, FIBIN, FIG4, FKBP10, FKBP11, FKBP15, FKBPL, FLI1, FLII, FMC1, FMN1, FN1, FN3KRP, FNBP4, FNDC11, FNIP1, FOSL1, FOXA1, FOXD3, FOXN3, FOXO3, FRAT2, FRK, FRMPD2, FRRS1, FSCN1, FSD1L, FSTL5, FTMT, FXR1, FXYD7, FYTTD1, FZR1, G3BP1, G3BP2, GABARAPL1, GABPB1, GABRA4, GALNT2, GAMT, GAN, GARIN5A, GATAD2A, GBA1, GBE1, GCFC2, GCK, GCLM, GCNT1, GCOM1, GDAP2, GEMIN6, GFPT2, GFRA1, GIT1, GIT2, GJA4, GJB2, GJB3, GK, GK3, GLA, GLB1L, GLE1, GLUD1, GLUD2, GLYCTK, GNA13, GNA15, GNB4, GNG4, GNL2, GNPDA1, GNPNAT1, GNRHR, GOLGA3, GOLGA7B, GON4L, GORASP1, GOT1, GOT2, GPA33, GPAM, GPATCH2L, GPIHBP1, GPR137B, GPR153, GPR157, GPR158, GPR3, GPR39, GPR6, GPX1, GRHL2, GRHL3, GRHPR, GRP, GRPEL2, GSK3A, GSKIP, GSPT1, GSTCD, GSTM4, GSTO2, GTF2E2, GTF2H1, GTF2H2, GTF2H2C, GTF2H3, GTPBP10, GTPBP2, GTSF1L, GUK1, H1-4, H2AC7, H2BC12, H2BC5, H4C3, H4C9, HADH, HADHA, HADHB, HAUS2, HAUS4, HAUS5, HAVCR1, HCFC1, HCK, HCRTR1, HCST, HDAC7, HECA, HERPUD1, HERPUD2, HEY2, HGD, HIC1, HIF1AN, HINT3, HIPK1, HIPK2, HIRIP3, HK1, HLF, HMMR, HMOX2, HMX3, HNRNPH2, HNRNPR, HOATZ, HOMER1, HOOK2, HOXB9, HOXC10, HOXD11, HPGD, HRG, HS3ST3A1, HSD11B1L, HSD3B7, HSF2BP, HSP90AA1, HSP90AB1, HSPA5, HSPB1, HSPBAP1, HTR1A, HTR1D, HYPK, IARS2, ICE2, ID1, IFI27L2, IFIT2, IFIT5, IFNL2, IFNL3, IFRD1, IFT43, IFT70A, IFT70B, IGF2R, IGFALS, IGSF9B, IKBKE, IL12A, IL15RA, IL1A, IL31RA, IL4, IL6, IL6R, ILRUN, INA, ING1, ING3, INO80E, INPP1, INPP4A, INSM2, INSYN2A, INTS12, IPCEF1, IPO5, IPPK, IQANK1, IQCC, IQGAP1, IRAK1, IRF2BP2, IRS2, ISCA1, ISCU, ISG20, ISG20L2, IST1, ITGB8, ITPRIP, ITPRIPL1, JAGN1, JUN, JUND, KAT2B, KAT5, KAT6A, KAT7, KATNIP, KBTBD4, KCNA5, KCNK1, KCNK5, KCTD20, KCTD8, KEAP1, KIAA0408, KIAA0513, KIAA1143, KIAA1217, KIAA1671, KIF11, KIF12, KIF13B, KIF15, KIF7, KIF9, KIFC3, KL, KLC4, KLF13, KLF4, KLF6, KLHL12, KLHL15, KLHL18, KLHL20, KLHL27, KLHL3, KLHL32, KLHL7, KNL1, KNSTRN, KRI1, KRT5, KRT80, KXD1, KYNU, LAMB1, LAMC1, LAMC2, LAMTOR2, LARS1, LASP1, LCN1, LEMD2, LENG1, LENG8, LEPROTL1, LETM2, LGALS3BP, LGALS9, LGALS9B, LGALS9C, LGI2, LHX2, LHX8, LIAS, LIMA1, LIN28A, LIPA, LITAF, LLPH, LMBR1L, LMBRD1, LMO4, LMO7, LMTK2, LMTK3, LNX2, LOC102724428, LOC730098, LOXL4, LPAR1, LPAR2, LPIN2, LPO, LPP, LRCH2, LRRC10, LRRC14, LRRC4, LRRC51, LRRC57, LRRC58, LRRC8A, LRRC8E, LRTOMT, LSM12, LSM14A, LUC7L, LUZP1, LVRN, LXN, LY6G6F, LY6G6F-LY6G6D, LYAR, LYPD3, LYSET, LYSMD3, LZTS3, MAD2L1, MADD, MAFF, MAFG, MAGEF1, MAGEL2, MAGOHB, MAGT1, MAP1B, MAP1S, MAP3K6, MAP3K7, MAP4K3, MAP4K5, MAP9, MAPK13, MAPK15, MAPKAPK5, MAPRE2, MAPT, MARCHF11, MARCHF6, MARCHF7, MARK1, MARK3, MARVELD2, MARVELD3, MASTL, MAU2, MBIP, MCAT, MCCD1, MCM10, MCM2, MCOLN1, MDFI, MDM4, ME1, MECR, MED27, MEDAG, MEFV, MELTF, MEPCE, MET, METTL1, METTL21A, METTL21C, METTL25B, METTL5, METTL6, MFF, MFHAS1, MFN2, MFSD11, MGAT4D, MGME1, MIB2, MICALL1, MICOS13, MIEF2, MIF, MIMS1, MIMS2, MIS18BP1, MLF2, MMP11, MMP13, MMP7, MNT, MOB2, MOCOS, MORC2, MORN3, MOV10, MPHOSPH8, MPP7, MROH7, MRPL19, MRPL49, MRPL55, MRPS17, MRRF, MRTFB, MSI2, MSLN, MSMO1, MT4, MTFR2, MTMR11, MTMR6, MTR, MTRES1, MUC16, MUC20, MYBPC2, MYH10, MYL6, MYL6B, MYL9, MYO10, MYO1C, MYO1D, MYOCD, MYOF, MYZAP, MZT2A, MZT2B, N4BP2L1, NAA40, NABP1, NAGA, NALF1, NAP1L4, NAPEPLD, NAPG, NARS1, NARS2, NBAS, NCAPD3, NCKAP5, NCOA2, NCS1, NDRG1, NDST1, NDST4, NDUFA7, NDUFS3, NDUFS7, NECAB2, NECAP2, NECTIN1, NEDD1, NEDD4L, NEDD9, NEGR1, NELFA, NELFB, NET1, NFE2L2, NFKB2, NFKBID, NFKBIE, NFU1, NFYC, NGEF, NGF, NHLRC2, NHSL1, NIM1K, NIPSNAP3A, NKAIN1, NLRP8, NME6, NOAZFP, NOB1, NOC3L, NOC4L, NOP58, NPC1, NPHP1, NPHS1, NPPA, NPPC, NPTX1, NPY, NQO1, NR4A3, NRBF2, NRDC, NREP, NRIP3, NRROS, NSMCE3, NUBP1, NUDCD2, NUP107, NUP133, NUP153, NUP160, NUP210L, NUP88, NUP98, NUPR2, NXT2, OAZ2, OCIAD1, OCIAD2, OCRL, ODC1, ODF2L, OGDH, OR1L3, OR4X2, OR52W1, ORC5, ORMDL3, OSBPL6, OSER1, OSGEP, OSMR, OXSR1, P2RX4, P3H4, P4HA2, PACRGL, PACSIN2, PADI2, PADI4, PAICS, PAIP1, PAK1, PAK1IP1, PAK2, PAM, PANK3, PAPOLA, PAQR3, PARD6A, PARK7, PARP1, PARP2, PARP8, PATL1, PATL2, PAXIP1, PCBD1, PCBP3, PCBP4, PCDH1, PCDH10, PCGF1, PCGF5, PCIF1, PCNP, PCSK1, PCYOX1, PCYT2, PDE12, PDE1B, PDE4A, PDE4DIP, PDE7B, PDGFD, PDGFRL, PDK3, PDLIM2, PDP1, PDZD8, PECAM1, PEF1, PELI2, PELO, PET100, PEX5, PFAS, PFKL, PFN1, PFN3, PGAM5, PGAP2, PGAP4, PGLS, PGS1, PHAF1, PHC3, PHF19, PHF20, PHF7, PHTF1, PHYHD1, PI4K2B, PID1, PIGA, PIK3R2, PIM2, PINLYP, PINX1, PIP4K2A, PIP5K1C, PIR, PITX1, PKDCC, PKHD1L1, PKIA, PKP3, PLAAT3, PLCD3, PLCE1, PLCG1, PLEC, PLEKHA2, PLEKHA7, PLEKHG2, PLEKHH1, PLEKHH2, PLEKHH3, PLEKHM2, PLOD2, PLPP7, PLRG1, PLSCR1, PLXNB2, PLXNC1, PMVK, PNISR, PNMA1, PNPLA4, POGK, POGLUT3, POGZ, POLQ, POLR1D, POLR1F, POLR1H, POLR2I, POLRMT, POMGNT1, POR, PPAN, PPAN-P2RY11, PPARGC1A, PPFIA3, PPFIBP1, PPFIBP2, PPIAL4A, PPIAL4E, PPIAL4F, PPIAL4G, PPIAL4H, PPM1D, PPP1CA, PPP1R14B, PPP1R15A, PPP1R15B, PPP1R36, PPP1R37, PPP1R3D, PPP1R9B, PPP2CA, PPP2R3A, PPP2R5B, PPP2R5C, PPP4C, PPP4R3A, PPT2, PPWD1, PQBP1, PRCP, PRDX1, PRICKLE1, PRKAR2A, PRKCQ, PRKCZ, PRLR, PRMT1, PROCR, PRP4K, PRPF31, PRPSAP1, PRR23A, PRR23B, PRR23C, PRR5, PRR7, PRRC2C, PRRT1, PRSS22, PSKH1, PSMA4, PSMB2, PSMB9, PSMC1, PSMD7, PSME3, PSME4, PSTK, PTDSS1, PTGES3, PTGR2, PTPN12, PTPN2, PTPRJ, PTPRK, PTPRM, PTPRN, PTPRS, PUM2, PUM3, PURB, PWP1, QKI, QPCT, QSER1, QTRT1, R3HCC1, RAB11FIP2, RAB15, RAB1A, RAB2A, RAB2B, RAB30, RAB39B, RAB3GAP2, RAB3IP, RABEP1, RABL2A, RABL2B, RAC1, RAD18, RAD50, RAD51AP1, RAET1G, RAET1L, RALA, RALB, RALGAPA1, RALGAPA2, RANBP17, RANBP2, RAPGEF3, RAPGEF5, RARB, RASSF4, RASSF5, RASSF7, RAVER1, RBBP7, RBFA, RBM12, RBM18, RBM4, RBM42, RBM4B, RBM7, RBPJ, RC3H1, RCAN1, RCAN2, RCC1, RCN1, RCSD1, REEP3, RELA, RELB, REM2, REPS1, RESP18, RETREG1, REXO5, RFC2, RGS17, RHBDD1, RHCE, RHD, RHOA, RHOF, RHOQ, RHPN2, RIC8B, RIMBP2, RIMOC1, RINT1, RIOX2, RIPK4, RIPOR2, RLF, RMDN3, RMND1, RMP64, RNASEH1, RNASEH2B, RNF138, RNF139, RNF144A, RNF146, RNF157, RNF166, RNF187, RNF20, RNF213, RNF227, RNF7, RNFT2, RNGTT, RNMT, RNPS1, ROCK2, RORA, RPAIN, RPE, RPEL1, RPL14, RPLP2, RPP14, RPP30, RPS18, RPS21, RPS28, RPS6KA6, RPS9, RPTOR, RRAGC, RRAS2, RREB1, RRM1, RRP1, RRP15, RRP1B, RSKR, RTCB, RTL6, RTN3, RTN4, RUBCN, RUNDC3A, RWDD1, RYR1, S100A12, S100A2, S100B, S1PR1, SACK1G, SACK1H, SACM1L, SAFB2, SAG, SAMD4B, SAP18, SAR1B, SARAF, SASH1, SATB2, SAXO1, SAXO2, SAYSD1, SCG2, SCGB1C1, SCGB1C2, SCO2, SCRN1, SCRT1, SCYL3, SDC4, SDE2, SDF2, SEC23B, SEL1L3, SELENOT, SEMA3D, SEMA4C, SEMA5A, SENP2, SENP7, SEPHS1, SEPTIN7, SERINC2, SERINC4, SERTAD1, SERTAD3, SERTM2, SETD5, SETD7, SF3B4, SFTPD, SGMS2, SH2B1, SH2B3, SH2D3C, SH3BGRL3, SH3BP2, SH3GL1, SH3KBP1, SH3RF2, SHC1, SHC3, SHISAL1, SHKBP1, SHLD2, SHTN1, SIAE, SIAH1, SIGLEC14, SIGLEC5, SIK1, SIK3, SIL1, SINHCAF, SIRT4, SKIC8, SKP1, SLAIN2, SLC10A3, SLC12A8, SLC17A5, SLC1A2, SLC1A3, SLC25A21, SLC25A33, SLC25A36, SLC25A39, SLC25A53, SLC26A1, SLC27A5, SLC29A3, SLC2A11, SLC30A5, SLC31A1, SLC35B1, SLC35E2B, SLC35F5, SLC37A4, SLC39A13, SLC39A6, SLC3A2, SLC41A2, SLC43A1, SLC44A4, SLC49A4, SLC4A2, SLC50A1, SLC5A7, SLC6A6, SLC6A8, SLC7A11, SLC7A4, SLC7A9, SLC9A9, SLCO4A1, SLCO6A1, SMAD1, SMARCA2, SMDT1, SMG6, SMIM20, SMIM7, SMIM8, SMNDC1, SMPD4, SMYD2, SNAP25, SNAPC5, SNCAIP, SNPH, SNRNP40, SNTB2, SNX10, SNX3, SNX30, SNX31, SNX5, SOAT2, SOCS4, SOCS5, SORBS2, SOS2, SOST, SOWAHB, SOX18, SOX4, SOX6, SP6, SPA17, SPACA1, SPAG9, SPARC, SPARCL1, SPATA18, SPATA2, SPATA24, SPATA6, SPATS2L, SPECC1L, SPG11, SPG7, SPIC, SPINK2, SPINT2, SPMIP3, SPNS1, SPOP, SPRED2, SPRING1, SPRYD7, SPTBN1, SPTBN4, SPTLC1, SRA1, SREBF2, SRI, SRMS, SRPK2, SRPX, SRPX2, SRRM5, SRSF11, SRSF2, SRSF6, SRSF7, SSNA1, SSTR1, SSU72, ST13, ST14, ST6GALNAC5, ST7, ST8SIA5, STAC, STAG2, STAMBPL1, STARD3NL, STIM1, STK10, STK16, STK38L, STK4, STK40, STMN4, STMND1, STOX2, STRAP, STRC, STX11, STX12, STX1A, STX4, STYXL2, SUB1, SUGP1, SUN2, SUN5, SUPT5H, SUPT6H, SUPV3L1, SUSD1, SUV39H2, SVOP, SYN1, SYNCRIP, SYNE3, SYNGR1, SYNJ1, SYNJ2, SYT11, SYT12, SYT14, SYT6, SZT2, TAC1, TACC2, TACSTD2, TAF10, TAF11, TAF11L10, TAF11L11, TAF11L12, TAF11L13, TAF11L14, TAF11L2, TAF11L3, TAF11L4, TAF11L5, TAF11L6, TAF11L7, TAF11L8, TAF11L9, TAF1D, TAF4, TAF4B, TAGLN3, TAL1, TANC1, TANK, TAP1, TAPT1, TAS2R39, TAS2R60, TASP1, TAT, TBC1D10C, TBC1D15, TBC1D17, TBC1D2, TBC1D22B, TBC1D23, TBC1D32, TBC1D8, TBC1D9, TBC1D9B, TBCB, TBCC, TBCE, TBCEL, TBCK, TBL1X, TBL1Y, TCAF1, TCEAL8, TCF4, TCF7, TCF7L2, TCFL5, TCL1B, TCP11L1, TCTA, TDG, TEAD1, TEAD2, TECPR2, TERF2IP, TES, TEX14, TEX19, TEX29, TEX55, TFE3, TFG, TFIP11, TFPT, TGIF2, TGIF2-RAB5IF, THAP11, THAP2, THAP4, THAP5, THOC1, THOC6, THRSP, THUMPD1, TIAM2, TIMM17B, TIMM22, TIMM50, TIMMDC1, TINAGL1, TIPARP, TIPE3, TIPRL, TJP1, TJP2, TLCD3A, TLR10, TLX3, TM9SF3, TMBIM4, TMCC1, TMED10, TMED4, TMEM102, TMEM106B, TMEM11, TMEM119, TMEM120B, TMEM147, TMEM174, TMEM177, TMEM185B, TMEM187, TMEM192, TMEM196, TMEM198, TMEM200B, TMEM208, TMEM214, TMEM217, TMEM231, TMEM237, TMEM247, TMEM38A, TMEM39A, TMEM47, TMEM50A, TMEM62, TMEM63A, TMEM64, TMEM65, TMEM92, TMIGD3, TMPRSS9, TMTC4, TNC, TNFAIP3, TNFAIP6, TNFAIP8, TNFRSF21, TNFSF13B, TNPO1, TNS1, TNS4, TOB1, TOE1, TOM1, TOM1L1, TOM1L2, TOMM40L, TOMT, TOPORS, TOX4, TPK1, TPST2, TPTEP2-CSNK1E, TRA2A, TRABD2B, TRAF1, TRAM2, TRAPPC1, TRIB1, TRIM17, TRIM28, TRIM34, TRIM5, TRIM52, TRIM6-TRIM34, TRIM66, TRIM67, TRMT10C, TRMT1L, TRMT44, TRMT6, TRPC1, TRPC4, TRPS1, TRUB1, TSACC, TSC22D1, TSC22D2, TSHR, TSLIG2, TSPAN15, TSPAN2, TSPAN33, TSPEAR, TSPYL1, TSSC4, TSSK3, TSSK6, TTC21A, TTC39C, TTI2, TUBGCP2, TULP3, TUT7, TXK, TXN, TXNL1, TYRO3, UAP1, UBA1, UBA3, UBAC1, UBASH3B, UBB, UBE2B, UBE2D3, UBE2H, UBE2K, UBE2Q1, UBE2V2, UBE4A, UBE4B, UBLCP1, UBOX5, UBQLN1, UBQLNL, UBXN2A, UBXN4, UFM1, UGP2, UGT1A1, ULBP1, ULBP2, ULBP3, UMPS, UNC13C, UPP1, UPP2, UQCR10, UQCRFS1, URI1, URM1, UROS, USP19, USP2, USP21, USP36, USP37, USP38, USP40, USP48, USP8, UTP15, VAC14, VAMP4, VAPA, VMA21, VPS26B, VPS33A, VPS33B, VPS35L, VPS37A, VPS41, VPS52, VRK3, VSNL1, VTI1A, VTI1B, VWA1, VWA7, WASF2, WBP2, WDHD1, WDR1, WDR12, WDR27, WDR33, WDR37, WDR4, WDR44, WDR45, WDR45B, WDR53, WDR59, WDR82, WDR89, WFDC3, WHRN, WIPF2, WIPI1, WNT11, WSB1, WWP2, XAB2, XPNPEP3, XPR1, XRCC1, XRCC2, XRCC4, YAP1, YARS1, YIF1B, YME1L1, YPEL3, YWHAH, YWHAQ, YY1AP1, ZBTB11, ZBTB21, ZBTB24, ZBTB37, ZBTB43, ZBTB49, ZBTB5, ZBTB7A, ZC3H10, ZC3H12A, ZC3H12C, ZC3H18, ZCCHC17, ZCWPW1, ZDHHC3, ZDHHC6, ZDHHC9, ZEB1, ZFAND5, ZFC3H1, ZFR2, ZFX, ZFY, ZHX3, ZKSCAN1, ZKSCAN8, ZMAT5, ZMIZ2, ZMYM2, ZMYM3, ZMYND10, ZMYND15, ZMYND8, ZNF133, ZNF165, ZNF18, ZNF19, ZNF200, ZNF227, ZNF280B, ZNF304, ZNF341, ZNF362, ZNF367, ZNF385A, ZNF394, ZNF428, ZNF451, ZNF501, ZNF507, ZNF511, ZNF532, ZNF550, ZNF554, ZNF577, ZNF608, ZNF622, ZNF648, ZNF704, ZNF711, ZNF75D, ZNF830, ZP4, ZPR1, ZXDC, ZYX, ZZEF1
